Gene lists read by software from the paper's tables and supplementary files (Rummagene). Names were converted to human gene symbols, whatever the organism studied; row order is not kept.

Genes (106): ABCA1, ACTA2, ADAMTS7, AHNAK2, ANGPTL2, ANKRD9, ANXA3, APOL2, ARHGEF25, ARL4A, ATF5, BAX, BCL2L2, CALU, CCL4, CCL7, CCNG1, CDC42BPG, CDKN1A, CEL, CES3, CLPTM1, COL15A1, COL4A4, CPA4, CSF1, CX3CL1, DKK2, EHF, ELMOD1, EPSTI1, F10, FNDC1, FRMD8, GADD45B, GATA4, GBP2, GPNMB, HADHA, HDAC11, IFITM1, IFNGR1, IL13, IL32, IRF2BP2, ITGA5, ITPR1, JUNB, KRT7, LAMA5, LARP6, LEPR, MAP1B, MMP10, MRC2, MTURN, MVK, MYO1D, NCF2, NOL3, NOTCH3, NRBP2, NTN1, NUP210, PALLD, PLAT, PNLIPRP3, POFUT2, PPP1R3C, PRELP, PRKAB2, PSG2, PSMB8, PTPRM, PTPRR, RALGPS1, RNF128, RNF144B, S100A4, S1PR5, SCARA3, SENP5, SHC2, SLC2A12, SLC44A2, SLC48A1, SPARC, STAT3, SVEP1, TAP2, TFPI2, THBS1, THBS2, THBS3, TLR4, TNFRSF10D, TNFSF10, TP53I3, TSC22D3, TSPAN10, TSPAN9, TSPYL2, UPP1, VGF, VSNL1, WDR37
Column: 41392_2025_2279_MOESM9_ESM.xlsx-100_Random_UP-List_40_UP

Genes (107): ADAMTSL3, ADAMTSL4, ALDH2, ALOX5AP, AOX1, AQP3, ASIC3, ATF6, ATP13A2, ATP1A1, ATP6V0E2, B3GNT2, BCL2A1, BCL2L2, BGN, BHLHE41, C3, CCL20, CCL3, CCNG1, CD36, CD44, CD63, CDKN1C, CEBPB, CEL, CERS5, CFI, COL8A2, COX6A2, DSP, EBI3, ECHDC2, ERG, ESM1, ETS2, FGF1, FILIP1L, FNDC1, FOXA1, GBP1, HCN3, HES2, HEXA, HGSNAT, HHEX, HSD3B7, HSPB7, HTRA3, IFNG, IL10, IL1B, IL23A, IRF6, IRF7, ITGB3, LCP1, LDB3, LDHA, LDLR, MAP1B, MDGA1, MEGF6, MVK, MX1, NAPA, NOL3, NRAS, NUP210, OAS2, OASL, OLFML2A, OSBPL1A, PARP12, PARP14, PCSK1N, PDGFC, PDLIM4, PF4, PI3, PLEKHH2, PPFIA1, PRRT2, PSEN1, PTPRR, RAB1A, RAF1, RALGPS1, RPS29, RPS6KA6, RUNX1, S100A13, SAT1, SDC1, SLC16A1, SMURF2, SSC5D, ST6GALNAC2, TGM2, TLCD2, TNF, TNFRSF10D, TOMM20, TPM1, TXNIP, VCAN, VWF
Column: 41392_2025_2279_MOESM9_ESM.xlsx-100_Random_UP-List_41_UP

Genes (107): ACTC1, ADAMTSL4, AGRN, AHNAK2, ANKRD1, ANXA3, APOA1, ASB2, ATG2A, BCAT1, BMP1, CCDC88C, CCL1, CCL2, CCNO, CELSR2, CELSR3, CHPF2, CNIH3, CNTNAP1, COL5A1, CXADR, DDX49, DHCR24, DIO2, DNAI3, DSE, EFEMP1, EFEMP2, EHF, FAM3C, FASLG, FGF18, FOXO1, FRAS1, G0S2, GBP1, GPR155, HAVCR2, HLA-B, HSD3B7, HSPB8, IFI16, IFI30, IGFBP1, IGFBP5, IL1RAP, IL6, ISG15, ITGB4, ITPR1, JAG2, LGALS9, LOXL4, LPP, LRRC32, MAP2K3, MAP3K7CL, MAPK1, MICA, MMP24, MRC2, MYL1, NLRC5, NMNAT2, NMRK1, NPPA, NRBP2, PAQR7, PDXK, PF4, PHOSPHO1, PLD1, PMEPA1, PNPLA7, POGLUT1, PROCR, PTCHD4, RALGDS, RALGPS1, SAA1, SETD3, SEZ6L2, SLC15A2, SLC25A4, SLC48A1, SLC52A1, SMAD3, SORBS2, SPP1, THBD, TIMP1, TMEM132A, TMEM59L, TNFRSF10C, TNFRSF10D, TNFSF15, TOMM20, TP53INP2, TSPAN13, VCL, VEGFA, VIPR1, XBP1, ZBTB7C, ZC3H12C, ZDHHC1
Column: 41392_2025_2279_MOESM9_ESM.xlsx-100_Random_UP-List_42_UP

Genes (106): ALDH3A1, ANGPTL4, APOA1, APP, ARHGEF16, ATG9A, ATOSA, ATOSB, BID, BOK, CCL4, CCND1, CDKN2AIP, CDKN2D, CERS5, CES3, CFI, CHD5, CHI3L1, CHODL, CHPF2, CITED4, CNIH3, COL24A1, COL4A4, CPQ, CRIM1, CSRP1, CST3, CTSH, CTSS, CXCL16, DCBLD2, DDRGK1, DDX49, DKK3, DRC4, ECM1, EHF, FASLG, FGF1, FGF2, FNDC4, FRAS1, GM2A, GOLGB1, HERC5, HEXA, HGF, HSPA4L, IFIT2, IGFBP3, KDM5B, KRT7, LARP6, LGALS9, LIF, LMO2, MAOA, MMP11, MMP15, MMP24, MSC, MSLN, MTURN, MVK, MYOZ2, NINJ1, NR3C2, OPTN, P4HA2, PARP3, PEBP1, PLAU, PLD1, PLEKHA4, PPP3CC, RAB1A, RB1, RBL2, RHBDF2, RHOA, SATB1, SEZ6L2, SLC15A2, SLC16A1, SLC17A5, SLC29A3, SLC35E1, SLC9A3, SLN, SMYD3, SOCS1, SPINT1, SPOCK1, SPRYD3, SVEP1, TACSTD2, TAPBPL, TIMP1, TNFSF11, TOMM20, TP53INP1, TRIB3, UBD, ZBTB17
Column: 41392_2025_2279_MOESM9_ESM.xlsx-100_Random_UP-List_43_UP

Genes (106): ADAMTSL4, APLP1, ARHGEF25, ATG9A, ATP13A2, ATP2B4, ATP6V1F, ATRX, BOK, C3, CA11, CALU, CCL20, CCN1, CCND1, CDC50A, CDKN2B, CEL, CERS5, CHEK2, CHPF2, CHRNA9, CLTB, COL10A1, COL4A1, COL7A1, CTSS, CTSZ, CXCL14, CXCL8, CYP26B1, DAPK2, DDIT3, DDRGK1, DHCR24, DYSF, EFHD1, EMP2, FGF1, FRMD8, GPNMB, GPR155, GPRC5A, H2AX, ICAM5, IGF2BP2, IGFBP7, IL1B, IL6, ITGB4, KMT5A, KRT17, LGI2, LSMEM1, MANBA, MAST1, MEGF6, MFAP5, MFN1, MMP3, MVP, NGF, NPC2, OLFML3, P4HA2, PARD6A, PLAT, PNPLA7, PPBP, PPL, PSME4, PTPRR, RAB1A, RAB39B, RBL2, RGMB, RSAD2, RUNDC3B, RUNX2, S100A16, S100A4, SATB1, SPARC, SPHK1, SPIRE2, SPTBN2, SRPX2, SRRT, ST6GALNAC2, STAT5A, SULF2, TGFBI, TNF, TOX2, TP73, TRAF1, TRIB3, TRIM22, TRIM9, TSC22D3, TSPYL2, TTC29, VAV3, VCAN, VIM, ZDHHC1
Column: 41392_2025_2279_MOESM9_ESM.xlsx-100_Random_UP-List_44_UP

Genes (107): ABCA12, ABCA8, ABTB1, ACTA2, ACTN4, AHR, AMPD3, ANKRD9, ANO2, ATP6V1G1, BBC3, BST2, BTK, C1S, CBX3, CCND1, CDKN1A, CELSR3, COL15A1, CSF2, CSF3, CTHRC1, CXCL10, CXCL6, CYB561A3, DCLK1, DIO2, DKK2, DMRTA1, DNASE2, DSP, E2F7, EBI3, EIF4A2, ENO2, ENPP4, FGF2, FST, GALNT12, GBP2, GNAO1, HDAC11, HLA-B, HRAS, HSPA6, HSPB7, IL12A, IL1B, IL4, KLHL4, KMT5A, LAT2, LAYN, LCP1, LDHA, LFNG, MAOA, MAPK1, MAPK11, MAPK3, MFN1, MMP12, MMP24, MVK, MXD4, NOS2, NPPA, OLFML3, ORAI3, PAM, PAQR7, PARD6A, PARP12, PNPT1, PRKAB2, PSAP, PSMB8, PTGER4, PTPRZ1, RBPMS2, RDX, RNF7, RPS29, RRAD, SATB1, SCNN1D, SKIL, SLC26A2, SLC2A10, SLC2A6, SP110, SPTBN2, STC1, TAPBPL, TGFBR1, THRB, TNFRSF10C, TNFSF10, TNFSF11, TRANK1, TXNDC16, VAMP3, VASP, WARS1, WNT5A, YPEL3, ZDHHC1
Column: 41392_2025_2279_MOESM9_ESM.xlsx-100_Random_UP-List_45_UP

Genes (107): ACLY, ADM, AHR, ANKRD9, APOE, AQP3, ARSG, ATF6, ATG9A, ATM, ATP13A2, B3GNT2, BCL2L2, C1QL1, C1RL, CA11, CALU, CAVIN1, CDK5, CNOT12, COL10A1, COL3A1, COL4A1, COL4A5, CPEB1, CSF2, CSTB, CXCL2, CXCL9, CYBRD1, DKK3, DOCK9, DPP4, DYSF, EIF4A2, ELMOD1, FCGRT, FHL2, FST, GADD45G, HCN3, HSPB1, IFITM10, IGFBP3, IL10, IL23A, IL4, KIFC2, LFNG, MAPK11, MCOLN1, MFN2, MICALL2, MPZL3, NFASC, NOTCH3, NUPR1, OLAH, PAPPA, PARP3, PDLIM5, PDXK, PF4, PIM1, PMAIP1, PPFIA1, PRRT2, PTCHD4, PTX3, RND3, RUNX2, SCARB1, SCARF1, SEMA3C, SEZ6L2, SIN3B, SLC16A3, SLC2A6, SLC39A14, SLC6A8, SLCO2B1, SMARCB1, SMURF2, SOD1, SPARC, ST8SIA5, STAT6, STC1, STEAP3, SYTL2, TCP11L2, TENM2, THBS3, TLL2, TMEM132A, TNFRSF1A, TNFRSF21, TPM2, TRPM8, UBA7, VASH1, VCAN, VCL, ZBTB7C, ZC3H12C, ZNF365, ZYX
Column: 41392_2025_2279_MOESM9_ESM.xlsx-100_Random_UP-List_46_UP

Genes (105): ABCA12, ACER2, ADAM10, ADAMTS5, ATP6V0E2, BACE1, BCL6, BEAN1, BEGAIN, BMP1, BRAF, CBX3, CCL3, CDC42, CDC42BPG, CDKN1A, CDKN2A, CELSR3, CERS5, CHEK2, CLSTN2, COL15A1, COL1A2, COL4A1, COL5A1, CXCL5, CXXC4, CYP26B1, DHCR24, DHRS3, DYSF, ECM1, ENPP2, ENTREP1, EYS, FAM171A2, FGF2, FGFR2, FLNC, FLVCR2, FNDC3B, FOLR3, GALNT10, GBP2, GDNF, HDAC11, HEXA, HSPB1, IFI30, IGFBP2, IL1B, ISG15, JUNB, KLK3, LDB3, LRRC32, MANBA, MAP1B, MCAM, MEGF6, MICB, MPZL3, MUC1, NPPA, NUP210, OLFML3, OLR1, PABPN1, PARD6A, PARP12, PLEKHA7, PPBP, PPIF, PPP3CC, PRODH, PSG2, PTGER4, PTPRZ1, PVR, RAB11FIP5, RASD1, REPS2, RHOA, RSAD2, SCNN1D, SERPINA1, SGPP2, SLC31A2, SLCO2B1, SPATA18, SPON2, STAT5A, STX4, SYNPO2L, TACC1, TAP2, TLCD2, TMED3, TNF, TSC22D3, TXNDC16, WIPI2, ZC3H12A, ZC3H12C, ZNF365
Column: 41392_2025_2279_MOESM9_ESM.xlsx-100_Random_UP-List_47_UP

Genes (106): ABCA8, ACADVL, ACLY, ACP3, ACTA2, ACTBL2, ADAMTS4, ADAMTS7, ADCY6, ALPL, ATF3, ATOSA, ATP1A1, ATP2B4, ATP6V0A1, B3GAT1, BBC3, C1QL1, C1R, C3, CA11, CAV2, CAVIN1, CCDC88C, CCL2, CCL8, CCND3, CD36, CDC42, CDK5, CMYA5, COL10A1, COL1A2, CTHRC1, CXCL16, DGAT2, DHRS3, DMKN, DNAI3, EFHD1, EHD2, EIF4A2, FADS3, FASLG, FHL2, FICD, FLNC, GBA1, GBE1, HAVCR2, HEG1, HES4, HPSE, HSPG2, IFI44L, IFNGR1, IGFBP2, IGFBP5, IL1A, IL1RN, IL6, ITGB8, KAT2B, KDM5B, KLHL24, LDLR, LPP, MAPK14, MFN2, MTOR, NID1, NLRC5, NPTXR, NTN1, OAS1, OLAH, P4HA2, PARD6A, PHLDB1, PIK3IP1, PPP3CC, PRKCH, PTGDS, PTK7, PTPRR, RAB40B, RAB7A, SAT1, SGSH, SKIL, SLC12A4, SLC17A5, SLC20A1, SLC25A4, SMIM3, SQLE, SUMO1, SVEP1, THBD, THEM6, TNFSF11, TRAF1, VASP, XPO1, ZBTB17, ZYX
Column: 41392_2025_2279_MOESM9_ESM.xlsx-100_Random_UP-List_48_UP

Genes (106): ABCA8, ACADVL, ACP3, ADCY6, ADTRP, AMPD3, ARG2, ARL8B, ATG9A, ATOSB, BCL2, BCL2L1, BID, C1QTNF6, C1RL, C3, CASP10, CAVIN1, CBLN2, CDKN2A, CHRNA9, COL8A2, CPEB2, CPQ, CROT, CXCR2, CXXC4, CYB561A3, DDIT4, ECHDC2, EHF, ENPP4, ERG, FBXO32, FGF1, FLNC, GLB1, GNAO1, H2AX, HEXA, HKDC1, HLA-C, HLA-F, HSPA9, HSPB1, IFIT2, IL1A, IL7, ITGA3, JAK2, JDP2, KCNN3, KRT7, LAMB1, LGALS3BP, LRRC32, LTBP2, MAP3K7CL, MDGA1, MICB, MMP11, MTOR, NID1, NLRX1, NPM1, NRBP2, NUPR1, OASL, OLFML2A, P4HA2, PHLDB1, PLAU, PMAIP1, PMEPA1, PNPT1, POSTN, PPFIA1, RALGDS, RBPMS2, RELA, RHOA, RNF128, RNF152, RPE65, RPS28, RRAS, S100A13, SGPP2, SLC25A20, SLC25A4, SLC44A2, SPTAN1, ST8SIA5, TFAP2A, THBS3, TNFRSF21, TP53I3, TP53INP1, TRIB3, TRIM29, TRIM45, VAMP3, VIM, VSNL1, WNT5A, ZBTB17
Column: 41392_2025_2279_MOESM9_ESM.xlsx-100_Random_UP-List_49_UP

Genes (107): ACE, ACP3, ADM2, AGRN, AHNAK2, AMPD3, ANO2, ARG1, ARG2, ATG2A, ATG9A, ATP6V0A1, BHLHE40, BID, CASKIN1, CCDC88C, CCL1, CDC50A, CDKN2AIP, CDKN2B, CERS1, CLIC3, COL7A1, CSF2, CTDSPL, CTSH, DDX49, DEPP1, DSP, ELMOD1, EML6, ENPP2, F10, FASLG, FBXO32, FGF1, FNDC3B, FRAS1, FRMD8, FST, FTH1, G0S2, GABRQ, GBA1, GBP1, GLB1, HES4, IGFBP2, IGFBP4, IL1RAP, INHBB, ITGB1, KAT2B, LARP6, LEP, LTB4R, MAMLD1, MDGA1, MMP1, MPZL3, MSC, NOTCH3, NOX4, NPEPPS, OPTN, ORAI3, PAQR4, PDGFC, PIK3IP1, PLOD1, POFUT2, PRKCH, PROCR, PSEN1, PTGS2, PTPRE, RAF1, RAMP1, RASSF5, RELA, RGMB, RRAGD, S100A4, S1PR5, SAMD9L, SCNN1D, SEL1L3, SERPINE1, SGPP2, SIN3B, SLC48A1, SLC9A7, SOD1, SPTBN2, SUMO2, TBX21, TENM2, TFAP2A, TGM1, TMEM132A, TNF, TRAF1, TRIM22, VAMP3, VIPR1, XBP1, YPEL3
Column: 41392_2025_2279_MOESM9_ESM.xlsx-100_Random_UP-List_50_UP

Genes (107): ADAMTS7, ADTRP, ALOX15B, ANXA3, ARFGEF3, ATOSA, ATP6V1G1, BACE1, BCORL1, BMP4, BMP7, BTBD10, C1QTNF6, CAVIN1, CCL11, CCL3, CCND3, CD36, CD63, CERS5, CLIC3, CLSTN2, CTSD, CXCL16, CYFIP2, DDR2, DYSF, EHD2, ENO3, EPHX1, ERBB2, ERG, F11R, FN1, FRAS1, G0S2, GAA, GDNF, GOLGA8A, HDAC11, HLA-F, HPSE, HSD3B7, HSPA6, HSPB8, IL13, IRF6, KEAP1, KLHL5, LDAF1, LGALS9, LMCD1, MAP2, MAPK14, MAPK3, MEGF6, MPZL1, MUC1, NID1, NPEPPS, NPPA, NPTXR, NR3C2, NUPR1, PBXIP1, PLA2R1, PLEKHA4, PLOD1, PPL, PRNP, PRRT2, PTK7, PTPRZ1, RAB39B, RB1, RMDN2, RNF144B, RPS29, RPS6KA6, RUNX2, SAT1, SCARA3, SERPINF1, SLC12A4, SLC25A20, SLC2A12, SMURF2, SMYD3, SPATA18, SPIRE2, SPP1, SPRYD3, STX4, SVIL, SYTL2, TBC1D9, TENM2, TIAM1, TIMP1, TNFRSF10C, TNFRSF10D, TNFSF10, TPM2, TRIM29, VIPR1, XPO1, ZBTB17
Column: 41392_2025_2279_MOESM9_ESM.xlsx-100_Random_UP-List_51_UP

Genes (108): ABCA1, ACER2, ACTA1, AGT, ALDH1A3, ANGPT2, ARL4A, ARSG, ASB2, B3GAT1, BBC3, BIRC3, BNIP3L, C1R, C3, CALU, CAMK2B, CCL20, CDC50A, CDKN2A, CHI3L1, COL4A2, COL6A1, CRIM1, CSF1, CTDSPL, CTHRC1, CXCL1, CXCL6, CYBRD1, CYGB, DNASE2, EFEMP2, EIF4A2, EYS, F11R, FADS3, FAS, FBLN5, FCGRT, FNDC4, FTH1, GOT1, GRN, HOPX, HRAS, HTRA3, ICAM1, IFIT2, IL13, IL1A, IL32, IRF1, KDM5B, KLHL21, KRAS, LARP6, LAT2, LGALS3BP, LIF, LTBP1, MAP2K3, MAPK1, MFAP5, MFSD6, MGP, MMP24, MR1, MTURN, MYOZ2, NINJ1, NPR3, ORAI3, PARP12, PCGF2, PDGFB, PHLDB1, PI3, PLD3, PLK3, PPM1H, PRKCH, PSAP, PSEN1, PTGER4, PTPRE, PXDN, RAB39B, RAB6B, REPS2, RNASEL, RNF7, RRAD, SCARF1, SEMA3C, SLC6A8, SOD3, SRRT, STX12, SUMO1, SVEP1, TACC1, TGFBR3, TGM1, TP53INP2, TRAF1, WNT5A, YPEL2
Column: 41392_2025_2279_MOESM9_ESM.xlsx-100_Random_UP-List_52_UP

Genes (108): ACE, ANGPTL2, ANO2, APP, ATP13A2, ATP2A3, BCAT1, BCL2A1, BCL2L2, BMF, CAMK2B, CAV2, CBLN2, CCL8, CD177, CERS5, CFD, CLDN1, CMKLR2, CTSH, CTSS, CXCL3, CXCR2, CXXC4, CYP1B1, DDB2, DGAT2, ENTREP1, ETS2, FBXO32, GLRB, HGF, HGSNAT, HLA-C, HLA-E, HLA-F, HSPA6, HSPB7, ICAM1, IGF2BP2, IGFBP3, IGFBP4, IL10, IL1B, IRF3, ITGB3, JDP2, KAT2B, KMT5A, LEPR, LMCD1, MAPK11, MAPK14, MAPKBP1, MATN2, MFAP5, MTURN, MVK, MVP, NOS2, NOTCH3, NOX4, PLD3, PLEKHH2, PLK3, PMAIP1, PMEL, PMEPA1, PPM1H, PRELP, PRICKLE2, PRKAB2, PRNP, PRRT2, PTGER4, PTPRE, PTPRM, RAB6B, RB1, RELA, RRAD, SCD5, SEMA6D, SLC15A2, SLC16A3, SLC2A1, SLC7A8, SMARCB1, SMIM3, SPINT1, SPOCK1, SPP1, STAT5A, STX12, SULF2, TBC1D9, TGFBI, TGFBR2, THBD, TLR3, TMEM59L, TRIB1, TRIM29, ULBP1, VIPR1, VWF, WIPI2, ZSCAN18
Column: 41392_2025_2279_MOESM9_ESM.xlsx-100_Random_UP-List_53_UP

Genes (107): ABI3BP, ADAMTSL3, ADAMTSL4, AGTR1, AHNAK2, APLP1, APOE, APOL1, ATP6V1G1, ATR, BAX, BCAT1, CD63, CITED4, CNOT12, COL5A1, CSRP1, CTSH, CXCL1, CXCL6, CYFIP2, DRC4, EDN1, EHD2, EPSTI1, ERBB2, EYS, FAS, FNDC4, FOXA1, G0S2, GLB1, GPNMB, HSPA4L, ICAM5, IFNGR2, IGFBP7, IRF2BP2, ITGA7, JAG2, KCNC4, KDM6B, KIAA0513, KLHL3, LAT2, LDHA, LFNG, LIF, MCOLN1, MMP1, MMP11, MMP3, MVP, MXD4, MYOZ2, NAGK, NGF, NOTCH1, NPC2, NR3C2, NRBP2, ORAI3, P4HA2, PAQR7, PARP12, PARP14, PARP3, PLEKHA7, PMEL, PPBP, PROCR, RAB6B, RASD1, RASEF, RELA, RHBDF2, RNF152, RNF7, RSAD2, RUNDC3B, SAT1, SDC1, SLC4A11, SMIM3, SOCS1, SPHK1, SSC5D, ST6GALNAC2, SYTL2, THBD, TLL2, TMEM229B, TNFSF10, TP53INP1, TP53INP2, TRAF1, TRIM9, VASP, VGF, VIM, VIPR1, VWCE, VWF, WDR26, ZNF365, ZNFX1, ZYX
Column: 41392_2025_2279_MOESM9_ESM.xlsx-100_Random_UP-List_54_UP

Genes (105): A2M, ABCA1, AKAP12, ALDH1L2, ALDH2, ANGPTL4, APLP1, ATF5, ATF6, ATOSA, ATP2A3, BNIP3L, BTK, CALU, CCL1, CCNO, CD36, CD44, CDK5, CERS1, CHODL, CKB, COL24A1, COL4A2, COL4A4, COL5A1, CRIM1, CSF1, CTSB, DAPK2, DCLK1, DST, EHD1, FGF1, FOXA1, FSTL3, FTH1, GABRQ, GBE1, GBP2, HEPHL1, HSD17B14, HSPA4L, ICAM1, IL2, INHBB, ITGA3, JDP2, KDM5B, LDAF1, LMNA, LRCH4, LSMEM1, MAPK14, MMP13, MXD4, MYL1, MYLK, NIPAL4, NPM1, NPTXR, NUPR1, OPTN, PABPN1, PALLD, PHOSPHO1, PLD3, PLEKHH2, POGLUT1, PPP1R3C, PPP3CC, PTCHD4, PTX3, RAB9B, RHOU, RPS28, RUNX1, S100A16, S1PR5, SCARA3, SERPINF1, SHC2, SLC17A5, SLC2A6, SLC35E1, SLC6A15, SNCA, SORBS2, SPATA18, SPHK1, SPP1, TGFBR1, THBS2, TLR3, TMEM229B, TMEM59L, TNFRSF21, TNFSF11, TRANK1, TRIM45, ULBP2, VASP, VSNL1, VWF, XPO1
Column: 41392_2025_2279_MOESM9_ESM.xlsx-100_Random_UP-List_55_UP

Genes (107): A2M, ABCA1, ADAM10, ADAM17, ADAMTS7, AHNAK2, ALDH1L2, AMPD3, ARSG, ATP6V0A1, ATP6V0A4, ATP6V1H, BHLHE40, BMP7, C1R, CCL2, CCND1, CHD5, CMYA5, CNIH3, COL3A1, COL4A1, COL4A4, COL4A5, CRLF1, CTSH, CXCL9, DHRS13, EPSTI1, ERG, FAS, FBN1, FGF1, FLVCR2, GADD45A, HADHA, HKDC1, HLA-B, HLA-C, HLA-DMA, HLA-F, HSPA6, ICAM5, IGFBP4, IL2, ING1, IRF6, ISG15, ITPR1, KIAA1671, KLHL21, KRT17, LARP6, LCAT, LEP, LMNA, LOXL4, MAPK11, MMP12, NCF2, NECTIN4, NLRC5, NPC2, NPPA, NUP210, OASL, OLFML2A, PIDD1, PIM1, PLAU, PLOD1, PNPT1, PPBP, PRDX1, RAF1, RBM38, RHBDF2, RHBDL1, RHOA, RMDN2, RPE65, RRAGD, RSAD2, S100A4, SERPINE1, SHC1, SHC2, SLC12A4, SLC29A3, SLC4A11, SLC9A1, SLN, STAT5B, STK11, SYNPO, TGFBR3, THBS1, THEM6, TNFSF11, TNFSF15, TOMM20, TPM1, TRANK1, TRIB1, VIM, VIPR1, VWCE
Column: 41392_2025_2279_MOESM9_ESM.xlsx-100_Random_UP-List_56_UP

Genes (106): ABCC3, ABTB1, ACP3, ACSL1, ADGRG1, ANO2, APOA1, ARG1, ARSG, ATF3, ATG9A, ATP6V0E2, BEGAIN, BHLHE40, BMP1, CASP10, CAV2, CCL20, CDC42SE1, CDKN1A, CDKN2D, CELSR2, CFD, CHEK2, CLIP3, CLPTM1, COL3A1, COX17, CRELD1, CRIM1, CTHRC1, CXCL1, CXCR4, CYBB, DDB2, DDR2, DHRS13, DMRTA1, DPP4, ENTREP1, ERN1, FBN1, FBXO32, FGFR3, G0S2, HGF, HSD3B7, HTR1D, IFNGR2, IGF2, IL1RAP, INHBA, INHBB, IRF9, KIAA1671, KLHL5, LCAT, LONRF2, LTBP2, MAMLD1, MAP3K9, MAPK8, MAPKBP1, MMP10, MMP2, MVP, MX1, MYLK, NOS2, OTUD1, P4HA2, PADI2, PDLIM5, PIM1, PLAT, PLOD3, PML, POFUT2, PPBP, PPP1R3C, PRKCD, PRNP, PRODH, PSG2, RNF128, RNF213, RUNX1, S1PR5, SERPINF1, SLC15A2, SLC20A1, SLC35E1, SLC6A15, SPTBN1, STAT6, STX4, TAP1, TAP2, TBC1D9, TLR3, UBD, VCAN, VWF, XIRP2, ZBTB7C, ZSCAN18
Column: 41392_2025_2279_MOESM9_ESM.xlsx-100_Random_UP-List_57_UP

Genes (107): ABCA3, ACTA2, ACTC1, AHR, ALDH3A1, ANO2, ARG1, ARHGAP24, ARHGEF25, BCORL1, BEGAIN, BID, BIRC3, BMF, BMP2, BTG2, BTK, C1QL1, C1QTNF6, C1R, C1RL, CASKIN1, CBX7, CCL1, CCL11, CCL3, CD177, CD63, CDK18, CDKN2D, CERS5, CHD5, CHEK2, CPEB2, CPQ, CXCR4, DST, EGR2, EPHX1, ERN1, ETS2, F10, FBN1, FICD, FNDC3B, GAA, GLRB, GPNMB, GRN, H2AX, HES4, HMGA2, HPCAL1, HTR1D, IDS, IFI30, IFI44L, IFNGR2, IRF3, IRF5, JAK2, KRAS, LAT2, LMNA, MDGA1, MICALL2, MPZL1, MSLN, MVK, NFE2L3, OAS1, OASL, P4HA2, PADI2, PAM, PARP12, PCSK1N, PIM1, PLD3, PLEKHA7, PSG2, PTGS2, PTPRE, PXDN, RAF1, RALGPS1, RB1, RELA, RHBDL1, RPS6KB1, RSAD2, SCD5, SDC1, SEZ6L2, SH3PXD2A, SPHK1, SUMO1, SUMO2, SYTL2, TGFBR3, TLL2, TLR2, TNFAIP3, TSC22D3, ULBP2, WARS1, ZYX
Column: 41392_2025_2279_MOESM9_ESM.xlsx-100_Random_UP-List_58_UP

Genes (105): ACP5, ACTN1, ADAMTS4, ALOX15B, ALPL, APOD, ARL8B, ATG9A, ATP2A2, ATRX, BHLHE41, BSG, CASKIN1, CCL3, CD36, CDK18, CEBPA, CHPF2, COL1A2, COL4A5, COL6A2, CXCL16, CXCL8, DDR2, DKK3, EGR2, ESM1, F10, FAM177A1, FKBP10, FNDC1, FNDC3B, G0S2, HADHA, HDAC11, HLA-C, HPSE, IDS, IFITM10, IL15, IL1B, JAG2, LAYN, LCAT, LDB3, MAP2K2, MAP3K6, MFN2, MFSD6, MMP13, MTURN, MXD1, MXD4, NAPA, NOX4, NPR3, NRAS, NSG1, OAS1, OLFML3, OLR1, PADI2, PALLD, PARP14, PLOD3, PMEL, POGLUT1, PRDX1, PRDX4, PRKN, PTGDS, PTGER4, PTGS2, RAB7A, RGMB, RMDN2, RPS28, RUNX2, SAT1, SCARF1, SERPINA3, SERPINE1, SLC17A5, SLC35E1, SORBS1, SPP1, SPTBN1, ST8SIA5, TBX21, TFPI2, TGFB1, TGFB2, TGM1, TIAM1, TNFRSF1A, TOX2, TRIB1, VAMP3, VAV3, VCAN, VCL, VEGFA, WARS1, XBP1, ZDHHC1
Column: 41392_2025_2279_MOESM9_ESM.xlsx-100_Random_UP-List_59_UP

Genes (108): ACADVL, ALOX15B, ARL4A, ASB2, ATF3, ATP6AP1, BACE1, BCORL1, BHLHE41, BMP1, BSG, BTK, CBX3, CDK18, CDKN1C, CDKN2A, CELSR2, CERS1, CHD5, CMKLR2, COL15A1, CREG1, CSF2, CTHRC1, CXCL1, CXCL14, CXCL16, CXCL6, CYBRD1, DCBLD2, DDRGK1, DHCR24, DSP, EPPK1, ERN1, ESM1, ETNK1, FGF18, FRMD8, FST, GADD45B, GADD45G, GNAO1, HGF, HKDC1, HSPA9, HTRA3, IGF1, ISG15, ITGB1, KDM4B, KLHL24, KLHL5, L1CAM, LEP, LEPR, LYST, MAMLD1, MEGF6, MFSD6, MPZL1, NAGK, NFAT5, NMNAT2, NOTCH3, NPTXR, NR3C2, NRCAM, OLAH, OLFML2A, PDXK, PF4, PHOSPHO1, PLAT, PLOD1, PRKAB2, RAB40B, RMDN2, SCARA5, SLC15A2, SLC26A2, SLC2A12, SLC31A2, SLC35E1, SLC7A7, SMARCB1, SMIM3, SNCA, SPIRE2, SPP1, SPTBN1, SQSTM1, STX12, SULF2, TACC1, TAGLN, TAPBPL, TFPI2, TGFB2, TGM2, TLR3, TMEM229B, TP53, TXNDC16, UBR3, ZBTB7C, ZC3H12A, ZYX
Column: 41392_2025_2279_MOESM9_ESM.xlsx-100_Random_UP-List_60_UP

Genes (104): ABCC3, ADAM17, ALDH3A1, ANGPT2, ANO2, APOE, APP, ARL4A, ATG9A, ATP6AP1, ATP6V1H, B3GNT2, BHLHE40, BTG2, CCL2, CD177, CDKN1C, CDKN2D, COL4A4, COL4A5, CRIM1, CSF2, CST3, CXCL16, CXCL9, DCLK1, DHRS13, FADS3, FAM3C, FILIP1L, FSTL3, GADD45B, GALNT10, GATA4, GPNMB, HADHA, HDAC11, HERC5, HMGA2, HTR1D, IGFBP2, IL23A, IL4, ITGB3, ITGB8, KCNN3, KDM6B, KLHL21, KRT7, LDB3, LIMK1, LMO2, LRP1, LSMEM1, LTBP2, MAMLD1, MAN2A1, MAP2K1, MAPK3, MAPKBP1, MFN2, MGP, MMP11, MMP12, MMP7, MYL1, NCF2, OLR1, OPTN, PAQR7, PCGF2, PCSK1N, PDLIM5, PIM1, PLA2R1, PLEKHA4, PNPT1, PPM1H, PRELP, PRKAB2, PRKCD, PTK7, RALGPS1, RMDN2, RORA, RPS29, RPS6KB1, SCARA3, SCD5, SERPINA1, SHC2, SLC29A3, SLC7A7, SLMAP, SNCA, SORBS2, SYTL2, TAP1, TMEM132A, TRIM45, TTC29, UBR3, WNT5A, XIRP2
Column: 41392_2025_2279_MOESM9_ESM.xlsx-100_Random_UP-List_61_UP

Genes (107): ABCA8, ACTC1, ADCY6, AGRN, AKAP12, ALDH1L2, ALDH2, ALOX5AP, APOA1, APOL1, ARFGEF3, ARL4A, ARL6IP5, ARL8B, ASB2, ATP6V1F, BIRC3, BNIP3L, CAMK2B, CCL2, CCND3, CD177, CDC42SE1, CDC50A, CDIP1, CDS2, CHODL, CLPTM1, CMYA5, COL3A1, COX17, CPT1C, CTSH, CXCL2, CXCL8, CYFIP2, DNASE2, DOCK8, DST, ECHDC2, ENC1, ENDOD1, EPHX1, ERN1, EYS, GALNT10, HERC5, HHEX, ICAM1, IFI30, IGF1, IGF2, IGFBP2, IL7, INSIG1, ISG15, ITGA3, KRT17, LAMA5, LAMC1, LDLR, LOXL2, MCOLN1, MDGA1, MSLN, MUC1, NAGK, NOS2, NOTCH1, NPR3, NR3C2, OASL, OLFML2A, OSBPL1A, PAPPA, PAQR7, PARD6A, PHOSPHO1, PLK3, PNPT1, PSEN1, PTK7, PTPRM, REPS2, RPS28, RPS29, S100A13, SERPINA1, SERPINA3, SEZ6L2, SH3PXD2A, SLC15A2, SLC52A1, SPATA18, SPINT1, SPP1, ST8SIA5, TGFBR3, THBS2, TMEM229B, TNFSF11, TPM2, TSC22D3, TSPYL2, VWF, WNT5A, ZNFX1
Column: 41392_2025_2279_MOESM9_ESM.xlsx-100_Random_UP-List_62_UP

Genes (106): ABCA12, ACP3, ACTC1, ADGRG1, ADM, ALDH2, ANGPTL2, APOA1, AQP3, ARHGAP24, ATOSA, ATOSB, BAK1, BCL2L1, BHLHE40, BOK, BST2, CBLN2, CCL1, CCL7, CDK18, CDKN2A, CGAS, CKB, COL4A4, COX17, CSF2, CXADR, CXCL16, DDIT4, DMKN, DOCK9, DRC4, E2F7, ECM1, EIF4A2, EPPK1, FASLG, FGF1, FLVCR2, G0S2, GALNT10, GBA1, HCN3, HES4, HEXA, HHEX, HOPX, IDUA, IFI6, IGF2BP2, IGFBP1, IGFBP2, IRF7, ITGB8, KCNH3, KDM4B, LAYN, LIMK1, MAP1LC3A, MMP2, MMP3, MVK, MYL1, MYLK, NOTCH1, OAS1, OPTN, PADI2, PARP3, PCSK1N, PDGFA, PERP, PLOD3, PNPT1, PRKAB2, PRKCD, PTCHD4, PTK7, QPCT, RAB11FIP5, RAB9B, RB1, RHOA, RNASEL, RUNX1, SCARF1, SHC1, SIN3B, SKIL, SLC25A29, SLC2A10, SLN, SMARCB1, SOD3, SPON2, SRRT, SULF2, SYK, SYNPO2L, TACC1, TFPI2, TLR3, TNFRSF10D, TRIM29, VIPR1
Column: 41392_2025_2279_MOESM9_ESM.xlsx-100_Random_UP-List_63_UP

Genes (106): ABI3BP, ACLY, ACTBL2, AKAP12, ALDH1L2, ALS2CL, APOD, APOE, ARL6IP5, ATP6V0A4, ATRX, BOK, BTG2, BTK, CAMK2B, CAVIN1, CCL2, CDKN2B, CERS1, CITED4, COL12A1, CPQ, CRABP2, CSF2, CTNNB1, CXCL6, CYB561A3, DCBLD2, DDIT3, DIO2, ENO3, EPHX1, EPN3, EPSTI1, ETS2, EYS, FAM171A2, GLB1, GPNMB, GSTM1, H2AX, HAVCR2, HEXA, ICAM1, IDS, IFI44L, IGFBP2, INHBA, ITGA5, JAG2, JDP2, KDM4B, KEAP1, LCP1, LIF, LMO2, MAP1B, MAP2K2, MFSD6, MGP, MMP3, MMP7, MPZL3, MT2A, MXD4, NFAT5, NIPAL4, NRCAM, OLAH, ORAI3, PARD6A, PARP9, PCSK5, PDXK, PIM1, PLD1, PNLIPRP3, PRELP, PRKAB2, PRKCD, PRODH, PSEN1, PSMB8, RAMP1, RASEF, RDX, SAA1, SETD3, SLC39A14, SMAD3, SOCS1, SORBS1, SRPX, STAT5A, STAT5B, SVIL, TACC1, TAPBPL, TLCD2, TMEM229B, TRANK1, TRIM9, VGF, WARS1, ZBTB7C, ZNFX1
Column: 41392_2025_2279_MOESM9_ESM.xlsx-100_Random_UP-List_64_UP

Genes (108): ACLY, ACTN4, ADAMTS7, ADCY6, ADGRG1, ADM, AGRN, AGTR1, APP, ARHGEF16, ARL6IP5, ATF5, ATP13A2, ATP1A1, ATP6AP1, BCL2A1, BOK, BST2, C1QL1, C1QTNF6, C1RL, CBX7, CCDC88C, CCND2, CCNE1, CCNG1, CDC42SE1, CERS5, CHPF2, CPEB2, CSF3, CX3CL1, CXCL8, DDRGK1, DDX49, DMRTA1, DOCK9, ECM1, EFEMP1, EHD1, EMP2, ENC1, EPHX1, ERG, EYA2, FAM171A2, FBLN5, FHL2, FILIP1L, FOXO4, GADD45B, GM2A, HCN3, HSPB8, HTR1D, HTRA3, ICAM1, IFI6, IGF1, IL15, IL18, IL1B, INHBB, INPPL1, INSIG1, JUNB, KCNH3, KDM5B, KLHL3, LGALS3BP, MAPK1, MCOLN1, MDGA1, MMP10, MMP11, MYLK, NPEPPS, NUPR1, OLFML3, OPTN, PABPN1, PARP14, PCGF2, PCSK5, PPARGC1B, PPM1H, PRICKLE2, PROCR, PRSS22, RHOU, RNF7, SETD3, SLC20A1, SLC31A2, SLC6A15, SLC9A1, SMYD3, SPRYD3, SUMO1, SYNPO, TCP11L2, TFPI2, THBD, TMEM178A, TNFRSF21, TP53, VIPR1, XBP1
Column: 41392_2025_2279_MOESM9_ESM.xlsx-100_Random_UP-List_65_UP

Genes (108): ABCA1, ACP3, ACTA1, ACTC1, ADAMTS7, ADM, AKAP12, ALDH1L2, ALDH2, ALOX15B, ANKRD1, APLP1, APOD, ATP1A1, ATP2A2, B2M, BCL2, BCL2L1, BIRC3, BMP4, CASKIN1, CAV2, CCL20, CCL5, CERS1, CES3, CHEK2, CLTB, COL4A2, CPT1C, CRELD1, CSPG4, CTHRC1, CXCL6, CYB561A3, DEPP1, DPP4, DUSP5, ECM1, EDN1, ELMOD1, ERBB2, F10, FNDC4, FOXA1, GABRQ, GALNT18, HBP1, HERC5, HEXA, HLA-B, HPSE, HSPB8, IL18, IL1RN, IL2, IL23A, INPPL1, ITGA7, ITPR1, KCNH3, KIAA0513, LAYN, LGI2, LRCH4, LTB4R, LYST, MANBA, MATN2, MCAM, MSC, NFE2L3, NPM1, OLAH, OLR1, PIK3IP1, PLAT, PLAUR, PNPT1, PRODH, PRRT3, PRSS22, PSAP, RAB39B, RB1, RHOA, SAMD12, SCARA3, SHC2, SKIL, SLC4A11, SLC6A15, SORBS2, SQSTM1, STC1, SVIL, SYTL2, THBS1, TRIB3, TRIM9, TSC22D3, TXNRD1, UPP1, VGF, WDR37, WIPI2, YPEL3, ZC3H12A
Column: 41392_2025_2279_MOESM9_ESM.xlsx-100_Random_UP-List_66_UP

Genes (105): ACE, ACP5, ADAMTS5, ALDH2, ALS2CL, APOE, APOL2, ARG1, ARHGDIB, ATP1A1, ATP6AP1, ATR, BAX, BFSP1, BGN, CAMK2B, CCL5, CCND2, CCNO, CDC42, CDC50A, CDKN2A, CKB, COL15A1, COL3A1, COL5A1, CRABP2, CREG1, CST3, CSTB, CTSB, CYFIP2, DCLK1, DGAT2, DSE, EFHD1, ENPP4, FNDC3B, FOXO4, GATA6, HERC5, IGFBP2, IGFBP3, IL18, IL6, ISG20, ITGA7, JDP2, KAT2B, KIAA0513, KRAS, LMO2, LTBP1, MAPK1, MMP10, MSLN, MX1, NECTIN4, NID1, NLRX1, NUP210, PIK3IP1, PLOD1, PML, POGLUT1, PPP3CC, PRKN, PSG1, PTPRZ1, RAB39B, RALGDS, REPS2, RNF144B, S100A13, SDF2, SKIL, SLC16A3, SLC25A29, SLC25A4, SLC29A3, SLC6A8, SLC9A3, SLCO2B1, SPON2, SREBF1, STAT1, STAT5B, SVEP1, TAPBPL, TFAP2A, TGFB1, TGFB2, TLR3, TNFAIP3, TP53, TP53BP1, TP53INP1, TPK1, TPM2, TRANK1, TSLIG3A, TSPAN10, UBR3, VCAN, XPO1
Column: 41392_2025_2279_MOESM9_ESM.xlsx-100_Random_UP-List_67_UP

Genes (105): ABCA8, ALDH2, ALPL, ARHGEF16, ATP2A2, ATR, BMF, BNIP3L, C1QL1, CA11, CCL20, CCL4, CD99L2, CDK5, CDKN1A, CDKN2AIP, CERS1, CFD, CHODL, CLSTN2, CMKLR2, CMYA5, COL4A1, COL4A4, CPEB1, CRABP2, CTSB, CX3CL1, CYGB, DAPK2, DEPP1, DKK3, DMKN, DRAXIN, DSP, EPN3, F10, FADS3, FAS, GATA4, GSN, HERC5, HES2, HSD17B14, HSPB1, IFI16, IFI44L, IGF1, IGF1R, IL7, ING1, INHBA, ITGA7, ITGB8, ITPR1, KDM6B, KLHL21, KRAS, MAP1LC3A, MAPK14, MYLK, NECTIN4, NID1, NINJ1, NLRX1, OAS1, OASL, PAQR4, PDGFB, PF4, PIK3IP1, PLAT, PLAU, PNPT1, POFUT2, POSTN, PRKAB2, PSAP, PSG2, PSMB8, PTGDS, RHBDL1, RNASEL, RNF7, RPE65, RPS28, RPS6KB1, S100A4, SATB1, SKIL, SLC25A4, SLC9A1, SLCO2B1, SMAD3, SPIRE2, SULF2, TGFB1, TGFBR3, TGM1, TIAM1, TNFAIP3, TRIM29, TSC22D3, TSPYL2, XIRP2
Column: 41392_2025_2279_MOESM9_ESM.xlsx-100_Random_UP-List_68_UP

Genes (108): A2M, ABI3BP, ALOX15B, ATF5, BCL2L2, BCL6, BEGAIN, BTK, CAST, CCL3, CCL8, CD99L2, CDC42BPG, CDS2, CGAS, COL19A1, COL1A2, COL4A5, CRABP2, CRELD1, CSF1, CSPG4, CTHRC1, CXCL2, CYP26B1, DCBLD2, DYSF, ENO2, ERBB2, ERG, EYS, F11R, FGF1, FGFR2, FN1, GALNT12, GBP2, GHR, GPNMB, H2AX, HERC5, HOPX, HPCAL1, HSD17B14, HSPB8, HSPG2, IFI44L, IFIT2, IGF2BP2, ISG15, ITGB1, ITGB3, KIAA1671, LAT2, LPP, LRCH4, LRP1, MAN2A1, MAPK11, MAST1, MFN1, MMD, MR1, MYO1D, NLRX1, PADI2, PAPPA, PGR, PI3, PLD1, PLEKHA4, PPM1H, RHOU, RNF128, RPS6KB1, S100A16, SCARB1, SEL1L3, SEMA3C, SEMA6D, SHC2, SLC7A7, SORBS1, SORBS2, SPATA18, SPP1, SSC5D, STAT3, STK11, TAP1, TGFB1, TGFBR1, TIMP2, TNF, TP53, TPM2, TRIB1, TRIM45, TSC22D3, TSPAN10, TXNIP, UBD, UBR3, ULBP2, VCAN, VIPR1, VWCE, WNT3
Column: 41392_2025_2279_MOESM9_ESM.xlsx-100_Random_UP-List_69_UP

Genes (106): A2M, ABCA8, ACADVL, AGTR1, ALPL, ANGPTL2, ARG1, ATRX, B3GAT1, C1QTNF6, C1R, CAVIN1, CCDC80, CDK5, CDKN2B, CERS1, CHD5, CHPF2, CKB, COL12A1, CPEB1, CTNNB1, CTSB, CYFIP2, DDIT3, DDIT4, DGAT2, DKK2, DRAXIN, DRC4, E2F7, ECHDC2, ENO3, ETNK1, ETS2, FAM3C, FCGRT, FLNC, FOXO4, GATA6, GLRB, GSTM1, H2AX, HCN3, HEG1, HEXA, HLA-B, ICAM5, IFI44, IGF1, IGFBP4, IL7, IRF2BP2, ISG15, KIAA1671, KIFC2, LAYN, LCP1, LEP, LGALS3BP, LGI2, LMCD1, LRRC32, MAN2A1, MAOA, MAP2K2, MAPKBP1, MEOX2, MMP3, MR1, MXD4, MYL9, NFAT5, NPTXR, P4HA2, PAQR4, PIEZO1, PPP3CC, PRNP, PRODH, PTCHD4, PTPRM, RAF1, RBPMS2, RHBDL1, RND3, RPS28, RRM2B, S1PR5, SERPINA1, SLC2A12, SLC31A2, SOD1, SQSTM1, STK11, TACSTD2, TNFRSF10C, TNFRSF21, TRIM29, UBD, VASP, VEGFA, WDR26, ZC3H12A, ZC3H12C, ZSCAN18
Column: 41392_2025_2279_MOESM9_ESM.xlsx-100_Random_UP-List_70_UP

Genes (106): ACADVL, ACP5, ACSL1, ACTC1, ADAMTS5, AGRN, AGTR1, ANKRD1, ARHGDIB, ATOSB, ATP2A3, BACE1, BBC3, BFSP1, BHLHE41, BTK, CCDC88C, CCL20, CCNE1, CCNO, CD177, CDC42, CDKN1A, CDKN1B, CLDN1, CLTB, CREG1, CTNNB1, CXCL14, DDIT4, DDRGK1, DHRS13, DUSP5, ECHDC2, ENDOD1, ENPP4, EYA2, FAM177A1, FOXA1, GADD45A, GADD45G, GALNT12, GBA1, HAVCR2, HIVEP3, HMGA2, IGFBP4, IL12A, IL13, IL18, IL4, LCP1, LRP1, LSMEM1, MFN2, MICB, MMD, MMP13, NFE2L3, NOL3, NRBP2, NSG1, OPTN, ORAI3, P4HA2, PARP14, PDGFB, PDXK, PGR, PLA2R1, PMAIP1, PNPLA7, POSTN, PSMB8, PTPRM, PVR, RAB9B, RASD1, RHOU, RSAD2, SAA2, SENP5, SERPINA1, SLC16A3, SLC26A2, SLC6A15, SORBS3, SPIRE2, SRRT, STAT5A, STX12, SVEP1, SYNPO2L, TACSTD2, TFAP2A, TIAM1, TMEM178A, TMEM59L, TNFRSF10B, TOMM20, TRIB3, TSPAN13, VIPR1, WDR37, WNT3, ZBTB7C
Column: 41392_2025_2279_MOESM9_ESM.xlsx-100_Random_UP-List_71_UP

Paper: PMC12185702 (part 4 of 8)
